Paper: PMC8086067
Source: Rummagene, which extracts columns of genes from supplementary tables. Genes are given as human symbols even where the study used another organism, and not in the table's order.

Column: 13075_2021_Article_2511.nxml--Numbers_of_proteins
Caption: at a low level in DM or control skin samples (Fig. 1 and Table **3**)  Intralesional expression of the complement components, regulators, and receptors was higher in CLE than in DMC1RC3C4BPAC5C6C7C8AC8BC8GCFHR1CFHR2CFHR5ITGB2
Genes (32): ACLY, ADAR, DDX21, DDX60, EIF2AK2, GOT1, IFI16, IFI44, IFI44L, IFIT1, IFIT2, IFIT3, IFIT5, ISG15, MNDA, MX1, MX2, OAS1, OAS2, OAS3, OASL, PTPN6, RIGI, STAT1, STAT2, TAP1, TAP2, TAPBP, TARS1, TYMP, WARS1, ZC3HAV1

Column: 13075_2021_Article_2511.nxml--Proteins
Genes (13): C1R, C3, C4BPA, C5, C6, C7, C8A, C8B, C8G, CFHR1, CFHR2, CFHR5, ITGB2
